Gene lists read by software from the paper's tables and supplementary files (Rummagene). Names were converted to human gene symbols, whatever the organism studied; row order is not kept.

Genes (8): CD274, CPB2, EEF1AKMT1, IFT88, IL17D, LCP1, LRRC63, RIC1
Column: cancers-15-02696.pdf-0-PDCD1LG

Genes (5): CASP6, CFI, ESPN, PLA2G12A, PLEKHG5
Column: cancers-15-02696.pdf-2-Unnamed_6

Genes (6): CCL1, CCL13, CCL8, FBXW5, IFT88, TRAF2
Column: cancers-15-02696.pdf-6-Unnamed_6

Genes (5): DPYSL2, PIGN, TNC, TNFSF15, TNFSF8
Column: cancers-15-02696.pdf-11-Unnamed_6

Paper: PMC10216232
